Paper: PMC4338609
Gene lists read by software from the paper's tables and supplementary files (Rummagene). Names were converted to human gene symbols, whatever the organism studied; row order is not kept.

Column: ncomms7265-s5.xlsx-Supplementary_Data_4-Unnamed_2
Caption: Supplementary Data 4Adhesion complex-specific phosphorylation sites. Three separate analyses (A, B and C) of complexes isolated from cells spread on FN or Tf were performed (two using approximately 100 μg starting material and one using approximately 400 μg starting material). The table shows all phosphorylation sites that were deemed adhesion complex-specific following a quantitative comparison between adhesion complexes and controls (see methods). For each phosphorylation site, the number of spectra identified from replicate LC-MS/MS analyses of phosphopeptide-enriched samples is shown (with the exception of analysis B, in which only one LC-MS/MS analysis was performed). An intra peptide score (indicating confidence in correct localisation of the phosphorylation site on the peptide; scores lower than 20 are ambiguous) and an inter peptide score (indicating confidence in correct identification of the peptide; scores lower than 20 highlight poor confidence assignments) are also displayed (in both cases, a score of -1 indicates an infinite score, i.e. very high confidence). Additionally, Uniprot was used to identify whether the identified phosphorylation sites have been reported elsewhere, or whether they have previously been mutated (along with any reported effect of the mutation). Uniprot was also used to identify whether the identified sites are within known domains, regions, binding sites or motifs of the protein. N/D, not determined
Genes (492): RAI14, ARHGEF2, SAMD4B, PSME3, IKBKB, NEK1, HIP1, CEP170, ITSN2, AMOTL1, ROCK2, AKAP12, OSBP, KANK1, HNRNPC, KANK2, CAVIN1, ADD1, CRYBG3, MYO18A, XPO4, GLCCI1, CCDC43, GPATCH2, AKAP6, NCAPD2, APC, SYNRG, FKBP15, MYCBP2, JPT1, PGRMC1, FGD4, NOS1AP, ZYX, DYNC1I2, EIF4G2, CAMTA1, SEPTIN7, DENR, EPHA5, EDC3, BCR, RAB3IL1, SRCIN1, DYNC1LI1, CDCP1, BICD2, RAB11FIP1, STRN3, ARHGAP17, SH2B1, CRTC2, CLTA, ARHGAP35, NPHP4, MCRIP1, CTTN, SAP30, MLPH, PTPN12, DNAJC5, SZRD1, SQSTM1, H1-10, CARMIL1, HSP90AA1, WDR20, RPTOR, FRMD4A, SMG6, GIGYF2, YWHAE, SVIL, NUP98, KIDINS220, MTFR1, REPS1, TRAFD1, ITPR1, PURB, BAIAP2L1, RIPOR2, TMCC3, FNBP1L, SYNPO, SLC4A2, PCM1, TNS2, GAREM1, EHBP1L1, USP6NL, KMT2A, NRDC, BAG6, ALDOA, RB1CC1, CD44, UBR4, KIF1C, NRBP1, MAP7D1, CEP250, FLCN, JUN, RAPH1, MAP4, SGPP1, CASC3, TFIP11, PTPN14, SORBS2, TNS3, BAIAP2, CFL1, SLC26A2, FXR2, MARK2, HAUS7, DYNC1H1, FERMT2, NOTCH2, USP15, ARHGAP5, RANBP1, PALS1, KRT6C, R3HDM1, PEAK1, AKT1S1, ABCF1, SORBS1, SIK3, TRAPPC10, UBXN1, SNTB1, DENND4C, RRM2, NF1, TLN2, SASH1, ARMC10, ADAM17, STRN, EIF2B5, LYN, DDX24, TUBB, MAP1B, LRCH3, CDC42EP3, ERC1, RPL23A, MYH9, ZFP36L1, RRAGD, NME2, WNK1, CCNY, TJP2, ARFGAP2, ASAP1, KRT2, SHC1, AHNAK, GRIPAP1, PUM2, CAMSAP2, PPP1R18, MCM3, TTC7B, RIPK2, TACC2, TMOD3, ACLY, ARHGEF6, GFPT1, NEDD9, SIPA1L2, DAAM2, MAGEA4, SPTBN1, ZZEF1, EPS15, PPFIA1, CNOT12, USP24, LARP1, FLII, SRRM1, PRKCA, TMBIM1, TUBA1C, MICAL3, ABCC4, RAB11FIP5, NIBAN2, LIMD1, CUL4A, CNNM4, TOR1AIP1, SSH1, CDK12, TLN1, RIC8A, NCKAP5L, SPECC1L, LPP, CNOT2, TRIM9, ASAP2, TANC1, MYO5A, CDC42BPB, ERBIN, MYH10, KIF1B, DIP2B, PRRC2C, NMD3, DST, HS1BP3, SLC16A1, SBF2, LRRFIP1, CDK16, EPRS1, PRKAB2, NHSL1, PPP1R12C, ATP2B1, CALD1, CAD, PRICKLE2, ARAP1, RPS6KA3, AKAP11, MPZL1, PFKP, OSBPL11, VCL, PPP1R12A, SLC38A1, CTTNBP2NL, MPDZ, C2CD5, RELCH, KIF3A, DTD1, DPYSL3, SNTB2, TRAF1, IQGAP2, PRKCD, PRKD1, ZC3HC1, PXN, AFDN, MINK1, PDCD5, LYST, BAG3, EEF1B2, MAP3K1, GPS1, SRA1, DMXL1, RAMAC, MAP4K4, ATG16L1, GARRE1, PBDC1, PRKD2, NDRG1, PLCG1, PALLD, RABEP1, MPRIP, SRRM2, VDAC2, GIT1, FLNA, CCDC6, WDCP, ABLIM3, PDLIM4, KIAA1217, MAP3K7, NAV1, AKAP13, ARHGAP1, LRCH1, PRAG1, TJAP1, BCL9, SSX2IP, LUZP1, MYO9B, RBMX, AAK1, NFATC2, IARS1, SPTAN1, RFC1, SLC4A1AP, FN1, SLC6A15, CLASP2, ITSN1, NSRP1, IRS2, PHLDB2, LATS1, ANKS1A, SLAIN2, HTT, KLC4, MACF1, MIOS, EHBP1, KTN1, USP8, LZTS1, RAP1GAP, UBE2J1, LIMA1, PLA2G4A, SLC12A4, ANK3, IGF2R, JPH1, ANXA2, TGFB1I1, RAPGEF6, DAB2, PYGO2, CANX, LMO7, TCF3, PAG1, DBN1, IBTK, RALGAPA1, ZC3HAV1, CLTC, SMARCC2, COBLL1, UBE2O, TMF1, FLNB, MAST2, PTK2, TBC1D4, ABI1, BCAR1, BSG, RIOK1, KIF13B, PRRC2A, PFKFB2, NUP88, PALM2AKAP2, TJP1, NES, SYNM, ZDHHC5, C1orf226, DLC1, ITGB3, R3HDM2, PIMREG, CDC42EP4, CBARP, NCK1, ANKRD17, LRRFIP2, EPB41L3, ASMTL, MARCKS, UBA1, NOP2, KRT5, CLIP1, RPL34, HDAC4, EIF3A, ITPR3, PKN1, ERBB3, SMC4, XPR1, CAMK2D, AMOT, EPS15L1, SIPA1, RRP12, NUFIP2, CCNYL1, STRIP1, PLEC, UBAP2L, FILIP1L, ARFGEF2, SIPA1L1, CDC42BPA, BCAR3, SCRIB, SPAG1, IQGAP1, COPA, TP53BP2, YAP1, DAB2IP, STAU1, PPFIBP1, CCDC9B, PARVA, YWHAZ, KRT6A, SACK1H, SH3GL1, TOP2B, TANC2, WASHC2C, CAMSAP1, DOCK7, ARHGEF40, SCARF2, H1-5, HNRNPK, EIF4B, USP10, CNN3, EPN1, MAP1A, PAK2, EPB41L2, MICAL1, CCDC88A, INPP5F, PARD3, ADD3, KRT14, STMN1, VIM, ARHGEF11, LPXN, GAK, EML4, FAM117B, DENND4A, WDTC1, CKAP5, RANBP2, MYO10, ARAF, ITGA5, SORBS3, ITGAV, RABGAP1, PTPN11, CSRP1, PHLDB1, MVP, TBC1D5, TRIM47, BICC1, FARP1, GOLGA4, FRYL, EFHD2, RAPGEF1, SERBP1, ARHGAP12, SACS, PDHA1, PDE8A, RIN1, ARID1A, TPMT, PDIA6, SH3BP4, CTNND1, AFAP1L2, ENSA, ITGB1, TRIOBP, CD2BP2, USO1, ENTR1, FAM91A1, DLG5

Column: ncomms7265-s3.xlsx-Supplementary_Data_2-Unnamed_2
Caption: Supplementary Data 2Adhesion complex-specific proteins. Three biological replicate proteomic analyses (A, B and C) of complexes isolated from cells spread on FN or Tf were performed. The table shows all proteins that were deemed adhesion complex-specific following a quantitative comparison between adhesion complexes and controls (see methods). For each protein, the number of spectra identified from each replicate is shown, along with the fold enrichment to FN based on mean normalised spectral counts (normalised to total number of IDs and molecular weight)
Genes (851): PEBP1, AAK1, PTBP3, OTUB1, FLOT1, RUVBL2, DBN1, DST, PSMG2, TUBB2A, GMPS, AUP1, BIRC6, PFDN2, HSPA8, PPP1CB, PDLIM7, EIF3I, COL6A3, PSMC4, ATP6V1H, YWHAG, CTPS1, CNN3, PLOD1, ELP1, STRAP, SPCS2, PARVA, KIDINS220, VCPIP1, TUBB6, NDRG1, IPO5, UBE2D3, ACTR1A, DSTN, DIAPH1, ANKRD17, SRPK1, SND1, WDR1, SRM, PRDX5, ATP6V1C1, CFL2, PDIA3, SDF2L1, NUDC, COPS6, SNX1, PPFIBP1, INPP5F, COL18A1, CLIP1, MBNL1, DHX30, SNX12, TSLIG3A, POLR2B, PTPN12, PLIN3, DIP2B, SRP54, GDI2, FERMT2, TES, CLASP1, CKAP4, ITIH5, PDLIM4, TMED10, PSMD6, IDH2, EIF3M, PDCD10, SYNPO, DYNC1H1, PAFAH1B1, PTPN1, LARS1, GNAO1, EIF5A, PPIA, PPP5C, APEH, RAB5A, PFKL, VCP, SKIC3, CBFB, OLA1, PURA, RPL7A, PRMT5, TPP2, EIF4B, PPP2CA, ACTBL2, ANK2, DPYSL2, ATP6V0D1, FSCN1, ADSS2, SEPTIN6, KIF14, AP2M1, DTYMK, KPNB1, MMS19, ITGB1, ACLY, CLIC1, WDR77, ARPC5, TUBGCP2, ST13, MRI1, PSMB2, CBX8, ITSN2, ETFB, ASCC3, RPS6, HGS, PSMA6, AP2B1, ATP6V1E1, EPS8, CRTAP, DCTN2, NPEPPS, SEPTIN11, EIF3H, NIBAN2, GNPDA1, EPHA3, DUSP3, BSG, TCP1, AGO2, AKR1A1, PSMD1, PRRC2A, DNM2, P4HB, CARM1, NPLOC4, GSTO1, ASNS, POLR2C, GNA13, HSPA1A, NF1, TTLL12, XPO1, FASN, ALDH18A1, HSPA5, TALDO1, ATXN10, DBNL, PPFIA1, ANXA6, PSMD11, CLASP2, SORBS2, TLN1, CSPG4, P3H1, FGG, HNRNPF, CNOT7, ARHGEF11, DNAJB6, PA2G4, TPM2, DNAJC3, TBCD, ACAN, LAP3, NIT2, LIMD1, ANXA11, TGM2, CTTNBP2NL, KRT18, LPP, HSPG2, LRRC59, PYCR3, MPDZ, PPP1R12C, WDFY1, STOM, EDC4, CDC37, ALDOA, TXNRD1, NSF, FLNA, DNM1L, FLOT2, GAPVD1, MAP2K3, HSPH1, QDPR, KLC1, NAA10, CYRIB, TYMS, AARSD1, YTHDF3, MAP4K4, PSMD7, PREX1, TRAPPC5, CALR, ENO3, SARM1, PTPN11, UBAP2L, AKAP9, COL6A1, PITPNA, CHCHD3, ERC1, CNOT12, IPO4, MYH9, VASP, SFN, CKAP5, ILK, ACP1, MYOF, HUWE1, MYH1, DOCK7, STOML2, ITGB3, RAI14, SNTB2, PRMT1, FKBP10, RAB1A, DERA, NARS1, MYG1, PITPNB, FAF2, RAB10, GIT2, TANC1, MTHFD1, LAMB1, PPP2R1A, PDHB, GLOD4, LASP1, ATIC, COL6A2, UGP2, PDLIM5, COLGALT1, RPS27, NAP1L4, PLOD3, CAND1, P4HA1, LUZP1, FLII, MAT2A, ARFGEF1, APEX1, YWHAE, GIT1, GOT1, GPI, PRDX1, MYO5A, TWF1, CDC42BPA, LCP1, CIAO1, XPO5, PTK2, IPO9, SCYL1, COPS4, NUDT5, SERPINB6, CRIP2, CORO1B, BCAP31, ROCK2, NCKAP1, PDCD6IP, CAPZA2, LAMC1, TXNL1, PGD, GMPPA, CACYBP, TJP1, CDK4, NEK7, EIF2B1, COPS3, USP14, SMS, ARFGEF2, PSMA4, GNAI2, EEF2, TUBG2, GART, PSMC3, ANXA5, PRDX6, AP2A2, PURB, PGAM1, LMO7, VTA1, EEF1E1, TBCE, HARS1, GNB4, SNX18, PPID, HSD17B11, RBM4, CSE1L, SEPTIN9, RPN1, PRNP, UBA1, PREP, LDHB, ACTB, CORO2A, ARHGDIA, IRS2, BZW1, PICALM, IQGAP3, KIF13B, CCT4, CNOT9, KIF1C, RABEP1, COL5A2, PSMB7, ALDH16A1, PAK4, PSMD3, CD44, ARL1, RRM1, CTTN, EIF3G, KANK2, BAX, ACAT2, XRCC6, PALLD, VDAC3, BAIAP2, BLVRA, KRT71, PSMC1, RPL21, ITSN1, PKN1, VPS16, ABI1, CNOT2, ARHGEF7, CLTB, VBP1, AIMP2, AIMP1, ABCF3, PARK7, PDXDC1, SLC2A1, IPO7, PPA1, MYO1D, CSRP2, PALM2AKAP2, UGGT1, TAGLN2, PPP1R9B, CIAO2B, RARS1, EIF5, METTL13, AARS1, LIN7C, PTPN23, EEF1D, PAK2, DYNLL2, CAV1, CCT2, GSPT1, ARPC3, METAP1, SPAG9, SH3KBP1, STIP1, ACTR3, TMED9, UBXN1, PSMD14, PSMD13, ARL8A, ARPC2, EXOC4, USP24, MYL6B, AHCY, PLP2, TLN2, AP3S2, ARAP1, PTGES3, IARS1, BRCC3, ZYX, CYGB, IMMT, CHORDC1, ZG16B, MVP, FKBP9, BZW2, TRAPPC3, MPRIP, NAPA, FAM91A1, KARS1, S100A11, RPS15, MARK2, SUGT1, PACSIN2, KANK1, FUBP1, ACTN1, SCRIB, FN1, CS, HYOU1, SIPA1L2, C8orf33, DDX19A, ZWILCH, PRKAR2A, CSDE1, GDI1, TWF2, C3, ARHGEF1, UBXN6, CAD, SQSTM1, MAPRE2, SMC2, ACTN4, ARMC9, LRRFIP2, CLINT1, MTCH2, RAP1GDS1, PPP1R18, PCM1, SEPTIN7, GNAI3, UTRN, CSRP1, MYH14, TAGLN, RPIA, SRC, NCAPG, PRKAR1A, UBE2K, TJP2, ACTL6A, PLS3, FMNL2, MSN, ATP1A1, DNAJC13, UCHL5, RUVBL1, HSPBP1, SEC24A, SPTBN1, MICAL3, YBX3, NLE1, UBE2V2, TIMM50, IDH1, CTNNB1, TRIP6, TRIM25, ACACA, ATP2A2, HSPA14, ITGAV, KLC2, TMOD3, SNX27, BPNT1, FGB, MDH1, CIP2A, COL19A1, YWHAQ, EIF4A1, PPP1R12A, GRWD1, MYO1B, MYO1C, DCTN1, SVIL, CAPZA1, EHBP1, YES1, OSTC, AP2S1, ATP6V1B2, RPLP0, NT5E, CAP1, PHLDB1, MON2, AKAP12, GSTP1, ADD1, COL4A2, ACTR2, EHD2, EIF3J, RAB12, ERLIN1, TSN, COPB1, TNPO3, PSMD2, UPF1, EIF2A, TRPV2, GALK1, MAPK1, FHL2, PSMC5, RAB5B, SPECC1L, NES, STK24, EPRS1, AKR7A2, GCN1, KIAA1217, RTN4, PRKAR2B, CLTC, TPM4, COL4A1, GSTM3, TPT1, CSNK2A1, NCAPD2, FLNB, NME2, CD109, GCLM, RANGAP1, HSPA4, RAB34, FHL3, GSR, PSMB3, PPIB, FRMD4A, VAMP3, MOV10, MYH10, CLTA, CNOT1, MAPRE1, STAT3, NAP1L1, XPR1, MLST8, SEC24C, SEC31A, PSMB1, LRRC57, CCT6A, LRCH1, TNPO1, GPD2, AP3M1, ATP2B1, CCT8, COPB2, ATP6V1A, CMPK1, COPA, IQGAP2, CFL1, CCT7, MCTS1, PPP1CA, PAICS, RSU1, CYB5R3, BAG2, TUBA1C, APC, PRAG1, PCBP2, LRRFIP1, KNTC1, RAB18, IMPDH1, SEH1L, RRM2, PABPC4, EEA1, FUBP3, CBR3, GFUS, LGALS3, RDX, AK2, AFAP1, COPE, LPXN, EZR, CORO1C, UNC45A, WNK1, WDR72, PSMC6, P4HA2, NUP93, PPP3CA, ARPC1B, ALDOC, TNS3, FARP1, FHOD1, YARS1, VPS35, SKIC2, CNN2, ESYT1, MAGEA4, HECTD1, UBR4, SH3GL1, MYL6, RPS6KA3, G6PD, TIMP2, UBE2L3, MAP1B, IMPDH2, SRGAP2, DNAJC7, SORD, NRAS, MBP, MYH6, TBCB, USP9X, TRIM47, SMG8, GEMIN5, MPZ, VPS29, PGK1, FXR2, DYNC1LI1, HK1, PCID2, TIAL1, FDPS, ARHGEF6, PXN, ADSL, STUB1, AP1M1, ARHGAP35, PSME3, EMP3, CTNND1, GSN, GEMIN4, CNN1, SPTAN1, AP1G1, PSMD12, COBLL1, ITGA5, ERLIN2, PPP2R2A, IQGAP1, GAK, MOB4, TUBA4A, TUBA1B, SNRNP40, THBS1, SPTBN2, LSG1, CYFIP1, BAG6, DYNC1LI2, MYL12B, EPS15L1, RRBP1, RASAL2, HOOK3, ANPEP, CTNNA1, LIMA1, PDIA6, COPG1, DYNC1I2, PEAK1, XPOT, GIGYF2, SEPTIN8, KTN1, SYNM, CLUH, YWHAH, NCK2, TRIOBP, FLNC, PRKCD, WARS1, HIP1, CSK, CAPN2, SACS, SKIC8, ROCK1, CALM1, TRIP13, TPM3, STRN, SNTB1, GRB2, STRN4, FKBP3, APOL2, CDC42BPB, IKBKB, HK2, CLIC4, PYGB, CAMK2D, MYADM, ITPR3, TUBGCP3, GNAS, CAPZB, HSD17B4, ACOT7, AEBP1, TUBB3, DARS1, PLEC, AHNAK, OARD1, SLC25A6, PTBP1, UACA, MTAP, CD59, TIPRL, VAT1, CCT5, PRKAG1, LIMS1, CALD1, AHSA1, ELOB, KRT19, NHSL1, LGALS8, SEC23A, PRDX4, ANKFY1, ACSL3, HIP1R, AP2A1, EEF1B2, SERPINH1, ARL2, VPS25, S100A10, ESD, NSDHL, FKBP4, RNH1, DYNLT3, DPYSL3, ANXA7, AP1B1, GFPT1, SEC23B, KIF15, PSMB4, COPS5, SNX17, TPM1, HLA-A, ANK3, TARS1, VPS26A, ALDH1A3, PARVB, ENO1, GLRX3, DNAAF5, HNRNPDL, PSAT1, TP53BP2, SMC4, VCL, MYH2, ECPAS, MYH11, MMP2, PPP6C, KPNA3, STAT1, VPS28, RNF213, UQCRC1
